Paper: PMC12698246 (part 1 of 3)
Source: Rummagene, which extracts columns of genes from supplementary tables. Genes are given as human symbols even where the study used another organism, and not in the table's order.

Column: alm-46-1-94-supple1.xlsx-Table_S1-Table_S1_Genes_included_by_disease_category_in_virtual_panel-based_interpretation
Genes (2167): AAAS, AARS1, AARS2, AASS, ABCB11, ABCB6, ABCB7, ABCC6, ABCC9, ABCD1, ABCD4, ABCG5, ABCG8, ABHD5, ABL1, ACAD9, ACADM, ACADS, ACADVL, ACAN, ACAT1, ACBD6, ACE, ACO2, ACOX1, ACP5, ACSL4, ACTA1, ACTA2, ACTB, ACTC1, ACTG1, ACTL6B, ACTN2, ACVR1, ACVR2B, ACVRL1, ACY1, ADA, ADAMTS10, ADAMTS18, ADAMTS2, ADAMTS3, ADAMTS9, ADAMTSL4, ADAR, ADGRG1, ADGRG6, ADK, ADNP, ADPRS, ADRA2B, ADSL, AFF2, AFF3, AFF4, AFG2A, AFG3L2, AGA, AGK, AGL, AGPS, AGTR2, AGXT, AHDC1, AHI1, AIFM1, AIMP1, AIPL1, AIRE, AK2, AKAP9, AKR1D1, AKT1, AKT3, ALAD, ALDH18A1, ALDH1A2, ALDH1A3, ALDH3A2, ALDH4A1, ALDH5A1, ALDH7A1, ALDOA, ALDOB, ALG1, ALG10, ALG11, ALG12, ALG13, ALG2, ALG3, ALG6, ALG8, ALG9, ALMS1, ALPK3, ALPL, ALS2, ALX1, ALX3, ALX4, AMER1, AMPD2, AMT, ANAPC1, ANGPT2, ANGPTL3, ANK2, ANKH, ANKRD1, ANKRD11, ANKRD26, ANO5, ANTXR1, AP1S2, AP2M1, AP3B2, AP4B1, AP4E1, AP4M1, AP4S1, APC2, APOA1, APOA2, APOA5, APOB, APOC2, APOC3, APOE, APP, APTX, AQP1, AR, ARCN1, ARFGEF2, ARG1, ARHGAP31, ARHGEF6, ARHGEF9, ARID1A, ARID1B, ARID2, ARL14EP, ARL3, ARL6, ARMC9, ARSA, ARSB, ARSL, ARX, ASAH1, ASCC1, ASCC3, ASCL1, ASH1L, ASL, ASPA, ASPH, ASPM, ASS1, ASXL1, ASXL2, ASXL3, ATAD3A, ATIC, ATM, ATN1, ATOH7, ATP13A2, ATP13A3, ATP1A1, ATP1A2, ATP1A3, ATP5F1D, ATP5F1E, ATP6AP2, ATP6V0A2, ATP6V1A, ATP6V1B1, ATP6V1B2, ATP6V1E1, ATP7A, ATP8A2, ATP8B1, ATPAF2, ATR, ATRX, AUH, AUTS2, AXIN1, B3GALNT2, B3GALT6, B3GAT3, B4GALT7, B9D1, BAG3, BANF1, BBS1, BBS10, BBS12, BBS2, BBS4, BBS5, BBS7, BBS9, BCAP31, BCKDHA, BCKDHB, BCL11A, BCOR, BCS1L, BDNF, BFSP2, BGN, BHLHA9, BICD2, BIN1, BLM, BLOC1S6, BLTP1, BMP2, BMP4, BMPER, BMPR1B, BMPR2, BNC2, BOLA3, BPIFB6, BPNT2, BPTF, BRAF, BRAT1, BRCA1, BRCA2, BRD4, BRIP1, BRPF1, BRSK2, BRWD3, BSND, BTD, BTK, BUB1B, C12orf57, C1QBP, C2CD3, CA2, CA5A, CA8, CACNA1A, CACNA1B, CACNA1C, CACNA1D, CACNA1E, CACNA1G, CACNA1H, CACNA2D1, CACNB2, CACNB4, CAD, CALM1, CALM2, CALM3, CALR3, CAMK2A, CAMK2B, CAMTA1, CAPN10, CAPRIN1, CARS1, CARS2, CASK, CASP2, CASQ2, CAV1, CAV3, CAVIN4, CBL, CBLN2, CBS, CC2D1A, CC2D2A, CCBE1, CCDC22, CCDC39, CCDC40, CCDC47, CCDC78, CCDC8, CCDC88A, CCDC88C, CCNA2, CCND2, CCNK, CCNO, CCNQ, CD151, CD96, CDC42, CDC45, CDC6, CDH1, CDH15, CDH2, CDH23, CDH3, CDK10, CDK13, CDK16, CDK5RAP2, CDK8, CDKL5, CDKN1C, CDON, CDT1, CELSR1, CELSR2, CENPF, CEP104, CEP135, CEP152, CEP290, CEP41, CEP57, CEP63, CEP83, CERT1, CETP, CFAP298, CFAP300, CFAP410, CFAP418, CFAP53, CFC1, CFL2, CHAMP1, CHD2, CHD3, CHD4, CHD7, CHD8, CHM, CHMP1A, CHRDL1, CHRNA1, CHRNA2, CHRNA4, CHRNB2, CHRNG, CHST14, CHST3, CHSY1, CHUK, CIB2, CIC, CISD2, CIT, CITED2, CKAP2L, CLCA2, CLCN4, CLCN7, CLCNKA, CLCNKB, CLDN19, CLIC2, CLMP, CLN3, CLN5, CLN6, CLN8, CLP1, CLPB, CLPP, CLTC, CNKSR1, CNKSR2, CNOT1, CNOT3, CNPY3, CNTNAP1, CNTNAP2, COA5, COA6, COA7, COA8, COASY, COG1, COG4, COG5, COG7, COG8, COL10A1, COL11A1, COL11A2, COL13A1, COL18A1, COL1A1, COL1A2, COL25A1, COL2A1, COL3A1, COL4A1, COL4A2, COL4A3, COL4A4, COL4A5, COL5A1, COL5A2, COL6A1, COL6A3, COL9A1, COL9A2, COL9A3, COLEC10, COLEC11, COMP, COQ2, COQ4, COQ5, COQ8A, COQ9, COX10, COX14, COX15, COX20, COX6A1, COX6B1, COX7B, COXFA4, CPAMD8, CPAP, CPLANE1, CPS1, CPT2, CRADD, CRB1, CRB2, CRBN, CREB3L3, CREBBP, CRELD1, CRIM1, CRIPT, CRKL, CRPPA, CRX, CRYAA, CRYAB, CRYBA1, CRYBA4, CRYBB1, CRYBB2, CRYBB3, CRYGC, CRYGD, CSF1R, CSNK1G1, CSNK2A1, CSPP1, CSRP3, CST3, CSTA, CSTB, CTC1, CTCF, CTDP1, CTF1, CTNNA2, CTNNA3, CTNNB1, CTNND1, CTNS, CTSA, CTSD, CTSK, CUL3, CUL4B, CUL7, CUX2, CWC27, CYB5R3, CYC1, CYP1B1, CYP24A1, CYP27A1, CYP2U1, D2HGDH, DACT1, DAG1, DARS1, DARS2, DBP, DBT, DCAF17, DCC, DCDC2, DCHS1, DCX, DDB2, DDC, DDHD1, DDHD2, DDOST, DDR2, DDX11, DDX3X, DDX54, DDX59, DDX6, DEAF1, DEGS1, DENND5A, DEPDC5, DES, DGAT1, DHCR24, DHCR7, DHDDS, DHFR, DHODH, DHPS, DHRS3, DHTKD1, DHX16, DHX30, DHX34, DHX37, DIP2B, DIS3L2, DISP1, DKC1, DLAT, DLD, DLG1, DLG3, DLG4, DLL1, DLL3, DLL4, DLX5, DMD, DMP1, DMPK, DNA2, DNAAF11, DNAAF19, DNAAF3, DNAAF4, DNAAF5, DNAAF6, DNAH5, DNAH9, DNAJB13, DNAJC12, DNAJC19, DNM1, DNMT3A, DNMT3B, DOCK6, DOCK7, DOCK8, DOLK, DPAGT1, DPF2, DPM1, DPM3, DPP6, DRC1, DRC2, DRC4, DSC2, DSE, DSG1, DSG2, DSP, DSPP, DSTYK, DTNA, DVL1, DVL3, DYM, DYNC1H1, DYNC1I2, DYNC2H1, DYNC2I1, DYNC2I2, DYRK1A, EBF3, EBP, ECEL1, EDA, EDAR, EDN1, EDN3, EDNRA, EDNRB, EED, EEF1A2, EEF1B2, EFEMP2, EFNB1, EFTUD2, EGR2, EHMT1, EIF2AK3, EIF2AK4, EIF2S3, EIF3F, EIF4A3, ELAC2, ELMO2, ELN, ELOVL4, ELP2, EMC1, EMD, EMG1, EMILIN1, EMX2, ENG, ENPP1, ENTPD1, EOGT, EOMES, EP300, EPB41L1, EPG5, EPHB4, EPHX2, EPRS1, ERBB3, ERCC1, ERCC2, ERCC3, ERCC4, ERCC5, ERCC6, ERCC6L2, ERCC8, ERF, ERLIN2, ERMARD, ESCO2, ESR1, ETFA, ETFB, ETFDH, ETHE1, EVC, EVC2, EXOSC3, EXOSC9, EXPH5, EXT1, EXT2, EXTL3, EYA1, EYA4, EZH2, F13A1, F7, FAH, FAM111A, FAM149B1, FAM161A, FAM20A, FAM20C, FANCA, FANCB, FANCC, FANCD2, FANCE, FANCF, FANCG, FANCI, FANCL, FANCM, FAR1, FARS2, FASN, FASTKD2, FAT4, FBLN1, FBLN5, FBN1, FBN2, FBP1, FBXL4, FBXL7, FBXO11, FBXO25, FBXW11, FBXW4, FCSK, FDFT1, FEZF1, FGD1, FGF10, FGF12, FGF3, FGF9, FGFR1, FGFR2, FGFR3, FH, FHL1, FHL2, FHOD3, FIG4, FKBP14, FKRP, FKTN, FLAD1, FLCN, FLG, FLNA, FLNB, FLNC, FLT4, FLVCR1, FLVCR2, FMN2, FMR1, FN1, FNIP1, FOLR1, FOXC1, FOXC2, FOXE1, FOXE3, FOXF1, FOXF2, FOXG1, FOXH1, FOXL1, FOXL2, FOXN1, FOXP1, FOXP2, FOXP3, FOXRED1, FRAS1, FREM1, FREM2, FRMD7, FRMPD4, FRRS1L, FRY, FTCD, FTL, FTO, FTSJ1, FUCA1, FUT8, FXN, FYCO1, FZD5, FZD6, GAA, GABBR2, GABRA1, GABRB2, GABRB3, GABRG2, GAD1, GALC, GALE, GALK1, GALNS, GALT, GAMT, GAS2L2, GATA2, GATA4, GATA5, GATA6, GATAD1, GATAD2B, GATM, GBA1, GBA2, GBE1, GCDH, GCH1, GCLC, GCLM, GCSH, GDF1, GDF2, GDF3, GDF5, GDF6, GDI1, GDNF, GFAP, GFER, GFM1, GHR, GJA1, GJA3, GJA5, GJA8, GJB3, GJC2, GK, GLA, GLB1, GLDC, GLDN, GLE1, GLI2, GLI3, GLIS2, GLIS3, GLMN, GLRA1, GLUD1, GLUL, GM2A, GMNN, GMPPA, GMPPB, GNA11, GNA14, GNAI1, GNAI3, GNAO1, GNAQ, GNAS, GNB1, GNB3, GNB5, GNPAT, GNPTAB, GNPTG, GNS, GON4L, GORAB, GOT2, GPAA1, GPC3, GPC4, GPC6, GPD1, GPD1L, GPIHBP1, GPSM2, GPX4, GRHL2, GRHL3, GRIA3, GRIA4, GRIK2, GRIN1, GRIN2A, GRIN2B, GRIN2D, GRM1, GRM6, GSPT2, GTF2E2, GTF2H5, GTPBP3, GUCY2C, GUSB, GZF1, H1-4, H3-4, H4C11, H4C2, H4C3, HACE1, HADH, HADHA, HADHB, HAMP, HAND2, HARS1, HAX1, HCCS, HCFC1, HCN1, HCN4, HDAC4, HDAC8, HECW2, HESX1, HEXA, HEXB, HFE, HGF, HGSNAT, HIBCH, HINT1, HIVEP2, HJV, HLCS, HMGB3, HMGCL, HMGCS2, HMX1, HNF1B, HNF4A, HNRNPH2, HNRNPK, HNRNPR, HNRNPU, HOXA1, HOXA11, HOXA13, HOXB1, HOXC13, HOXD13, HPD, HPGD, HPRT1, HPS1, HPSE2, HR, HRAS, HSD17B10, HSD17B4, HSD3B7, HSF4, HSPD1, HSPG2, HTRA1, HTRA2, HUWE1, HYAL1, HYCC1, HYDIN, HYLS1, IARS1, IARS2, IDH2, IDS, IDUA, IFIH1, IFITM5, IFT122, IFT140, IFT172, IFT43, IFT80, IGBP1, IGF1, IGF1R, IGF2, IGFBP7, IGHMBP2, IGSF1, IHH, IKBKG, IL11, IL11RA, IL1RAPL1, ILK, INPP4A, INPP5E, INPP5K, INPPL1, IQSEC2, IRF2BPL, IRF6, IRX4, IRX5, ITCH, ITGA3, ITGA6, ITGA7, ITGA8, ITGB3, ITM2B, ITPR1, IVD, JAG1, JAGN1, JAK3, JAM3, JPH2, JUP, KANK1, KANSL1, KARS1, KAT6A, KAT6B, KBTBD13, KCNA2, KCNA4, KCNA5, KCNB1, KCNC1, KCNC3, KCND2, KCND3, KCNE1, KCNE2, KCNE3, KCNE5, KCNH1, KCNH2, KCNH5, KCNJ10, KCNJ11, KCNJ2, KCNJ5, KCNJ6, KCNJ8, KCNK17, KCNK3, KCNK4, KCNK9, KCNMA1, KCNN1, KCNN3, KCNQ1, KCNQ2, KCNQ3, KCNQ5, KCNT1, KCNT2, KCTD1, KCTD7, KDM1A, KDM3B, KDM5A, KDM5B, KDM5C, KDM6A, KDM6B, KIAA0586, KIDINS220, KIF11, KIF14, KIF1A, KIF22, KIF2A, KIF4A, KIF5C, KIF7, KIFBP, KIRREL3, KIT, KITLG, KLF1, KLF10, KLF8, KLHL15, KLHL40, KLHL7, KMT2A, KMT2B, KMT2C, KMT2D, KMT2E, KMT5B, KPNA7, KPTN, KRAS, KRIT1, KRT74, L1CAM, L2HGDH, LAGE3, LAMA1, LAMA2, LAMA4, LAMB1, LAMC3, LAMP2, LARGE1, LARP7, LARS2, LAS1L, LBR, LCAT, LDB3, LDLR, LDLRAP1, LEFTY2, LEMD2, LEMD3, LFNG, LGI1, LGI4, LHX3, LHX4, LIAS, LIG4, LINGO1, LINS1, LIPA, LIPC, LIPI, LIPN, LIPT1, LIPT2, LMBRD1, LMF1, LMNA, LMX1B, LNPK, LONP1, LOX, LPL, LRAT, LRBA, LRIG2, LRIT3, LRP2, LRP4, LRP5, LRP6, LRPAP1, LRPPRC, LRRC56, LTBP2, LTBP3, LYRM7, LYST, LZTR1, MAB21L1, MAB21L2, MACF1, MAF, MAFB, MAGEL2, MAGI2, MAGT1, MAMLD1, MAN1B1, MAN2B1, MANBA, MAOA, MAP2K1, MAP2K2, MAP3K1, MAP3K7, MAPK10, MAPK8IP3, MAPRE2, MASP1, MAT1A, MAT2A, MATN3, MBD5, MBOAT7, MC2R, MCCC1, MCCC2, MCEE, MCOLN1, MCPH1, MDH2, MECOM, MECP2, MECR, MED12, MED13, MED13L, MED17, MED23, MEF2C, MEGF10, MEGF8, MEOX1, MESD, MESP2, MET, METTL5, MFAP5, MFRP, MFSD2A, MFSD8, MGAT2, MGP, MIB1, MICU1, MID1, MITF, MKKS, MKS1, MLC1, MLYCD, MMAA, MMAB, MMACHC, MMADHC, MMP13, MMP14, MMP21, MMUT, MN1, MNX1, MOCS1, MOCS2, MOGS, MORC2, MPDU1, MPDZ, MPI, MPLKIP, MPO, MPV17, MRAS, MRE11, MRPL3, MRPL44, MRPS2, MRPS22, MRPS34, MSI1, MSL3, MSX1, MSX2, MTF1, MTHFR, MTM1, MTMR14, MTO1, MTOR, MTR, MTRFR, MTRR, MTTP, MYBPC3, MYCN, MYF5, MYH10, MYH11, MYH3, MYH6, MYH7, MYH8, MYH9, MYL2, MYL3, MYLIP, MYLK, MYLK2, MYO5A, MYO5B, MYO6, MYO7A, MYOC, MYOCD, MYOM1, MYOM2, MYOZ2, MYPN, MYRF, MYT1, MYT1L, NAA10, NAA15, NACC1, NADK2, NAGA, NAGLU, NAGS, NALCN, NANS, NAXD, NAXE, NBAS, NBEA, NBN, NCAPD2, NCAPD3, NCAPG2, NCAPH, NDE1, NDP, NDST1, NDUFA1, NDUFA10, NDUFA11, NDUFA2, NDUFA6, NDUFA9, NDUFAF1, NDUFAF2, NDUFAF3, NDUFAF4, NDUFAF5, NDUFAF6, NDUFAF8, NDUFB11, NDUFB3, NDUFB8, NDUFS1, NDUFS2, NDUFS3, NDUFS4, NDUFS6, NDUFS7, NDUFS8, NDUFV1, NDUFV2, NEB, NEBL, NECTIN1, NECTIN4, NEDD4L, NEK1, NEK8, NEU1, NEXMIF, NEXN, NF1, NFATC1, NFIA, NFIB, NFIX, NFU1, NGLY1, NHP2, NHS, NIPBL, NKX2-1, NKX2-5, NKX2-6, NKX3-2, NKX6-2, NLGN3, NLGN4X, NLRP5, NMNAT1, NODAL, NOG, NONO, NOP10, NOS1AP, NOTCH1, NOTCH2, NOTCH3, NOVA2, NPC1, NPC2, NPHP1, NPHP3, NPHP4, NPHS1, NPHS2, NPM1, NPPA, NPR2, NPR3, NR1I3, NR2F1, NR2F2, NR5A1, NRAS, NRXN1, NRXN2, NRXN3, NSD1, NSDHL, NSMCE3, NSUN2, NT5C3A, NTRK1, NTRK2, NUBPL, NUP107, NUP133, NUP214, NUP62, NUS1, NYNRIN, NYX, OBSL1, OCRL, ODAD1, ODAD2, ODAD3, ODAD4, ODAPH, OFD1, OPHN1, ORC1, ORC4, ORC6, OSGEP, OTC, OTOGL, OTUD6B, OTUD7A, OTULIN, OTX2, OXCT1, P3H1, P4HB, PACS1, PACS2, PAFAH1B1, PAH, PAK1, PAK3, PALB2, PAPSS2, PARN, PARP1, PAX2, PAX3, PAX6, PAX8, PAX9, PC, PCARE, PCBD1, PCCA, PCCB, PCDH19, PCGF2, PCNT, PCSK9, PCYT1A, PDCD10, PDE10A, PDE4D, PDE6G, PDE6H, PDGFRB, PDHA1, PDHX, PDLIM3, PDSS1, PDSS2, PECR, PEPD, PET100, PEX1, PEX10, PEX11B, PEX12, PEX13, PEX14, PEX16, PEX19, PEX2, PEX26, PEX3, PEX5, PEX6, PEX7, PGAP1, PGAP2, PGAP3, PGK1, PGM1, PGM3, PHACTR1, PHC1, PHF21A, PHF6, PHF8, PHGDH, PHIP, PHOX2B, PIEZO1, PIEZO2, PIGA, PIGB, PIGG, PIGL, PIGM, PIGN, PIGO, PIGQ, PIGS, PIGT, PIGU, PIGV, PIGW, PIGY, PIK3CA, PIK3R1, PIK3R2, PIP5K1C, PITX1, PITX2, PITX3, PKD1, PKD1L1, PKD2, PKHD1, PKP2, PLA2G6, PLAA, PLCB1, PLCB4, PLCE1, PLCG2, PLEC, PLK4, PLN, PLOD1, PLOD2, PLOD3, PLP1, PLPBP, PLXND1, PMM2, PMPCB, PMS2, PNKP, PNPLA1, PNPLA2, PNPT1, POC1A, POC1B, POGZ, POLA1, POLD1, POLG, POLR1A, POLR1C, POLR1D, POLR2A, POLR3A, POLR3B, POMGNT1, POMGNT2, POMP, POMT1, POMT2, PORCN, POT1, POU1F1, POU3F3, PPA2, PPCS, PPM1D, PPP1CB, PPP1R13L, PPP1R15B, PPP2CA, PPP2R1A, PPP2R5D, PPP3CA, PPT1, PQBP1, PRDM12, PRDM16, PRDM6, PREPL, PRKAG2, PRKAR1A, PRKD1, PRKG1, PRMT7, PRMT9, PROP1, PRPS1, PRR12, PRRT2, PRRX1, PRSS12, PRSS56, PRUNE1, PSAP, PSAT1, PSEN1, PSEN2, PSMB8, PSMD12, PSPH, PTCH1, PTCHD1, PTDSS1, PTEN, PTF1A, PTH, PTH1R, PTHLH, PTPN11, PTPN14, PTPRF, PTS, PUF60, PURA, PUS7, PXDN, PYCR1, PYCR2, PYGL, PYROXD1, QDPR, QKI, QRICH1, RAB11A, RAB11B, RAB18, RAB23, RAB39B, RAB3GAP1, RAB3GAP2, RABL6, RAC1, RAC3, RAD21, RAD50, RAD51, RAD51C, RAF1, RAI1, RALGDS, RANBP2, RANGRF, RAPSN, RARB, RARS2, RASA1, RASA2, RAX, RBM10, RBM20, RBM28, RBM8A, RBPJ, RECQL4, RELN, RERE, RET, RETREG1, RFT1, RFX6, RGS7, RHOBTB2, RIGI, RIN2, RINT1, RIPK4, RIT1, RLIM, RMI1, RMND1, RNASEH2A, RNASEH2B, RNASEH2C, RNASET2, RNF113A, RNF13, RNF135, RNF168, ROBO3, ROBO4, ROGDI, ROR2, RORA, RPE65, RPGRIP1, RPGRIP1L, RPL11, RPS19, RPS23, RPS6KA3, RPSA, RRAS, RRAS2, RRM2B, RSPH1, RSPH3, RSPO2, RSPO4, RSPRY1, RTEL1, RTN4IP1, RTTN, RUBCN, RUNX2, RXYLT1, RYR1, RYR2, RYR3, SACS, SALL1, SALL4, SAMD9, SAMD9L, SAMHD1, SAR1B, SARS2, SATB2, SBDS, SC5D, SCAPER, SCARB1, SCARF2, SCN10A, SCN11A, SCN1A, SCN1B, SCN2A, SCN2B, SCN3A, SCN3B, SCN4A, SCN4B, SCN5A, SCN8A, SCO1, SCO2, SCRIB, SCYL1, SDCCAG8, SDHA, SDHAF1, SDHD, SEC23A, SEC23B, SEC24D, SEC61A1, SECISBP2, SELENOI, SEMA3D, SEPSECS, SET, SETBP1, SETD1A, SETD1B, SETD2, SETD5, SF3B4, SGCB, SGCD, SGSH, SH3BP2, SH3PXD2B, SHANK1, SHANK2, SHANK3, SHH, SHOC2, SHOX, SHROOM3, SIK1, SIL1, SIM1, SIN3A, SIX1, SIX3, SIX5, SIX6, SKI, SKIC2, SKIC3, SLC10A7, SLC12A5, SLC12A6, SLC13A5, SLC16A2, SLC17A5, SLC19A3, SLC1A2, SLC22A1, SLC22A5, SLC24A1, SLC24A4, SLC25A15, SLC25A19, SLC25A20, SLC25A22, SLC25A24, SLC25A26, SLC25A3, SLC25A38, SLC25A4, SLC26A2, SLC27A4, SLC2A1, SLC2A10, SLC2A2, SLC31A1, SLC33A1, SLC35A1, SLC35A2, SLC35C1, SLC35D1, SLC39A13, SLC39A8, SLC40A1, SLC45A1, SLC46A1, SLC4A1, SLC4A11, SLC4A3, SLC4A4, SLC52A2, SLC52A3, SLC5A5, SLC5A7, SLC6A1, SLC6A17, SLC6A3, SLC6A4, SLC6A5, SLC6A8, SLC6A9, SLC9A6, SLC9A9, SLMAP, SLX4, SMAD1, SMAD2, SMAD3, SMAD4, SMAD6, SMAD9, SMARCA2, SMARCA4, SMARCAL1, SMARCB1, SMARCC2, SMARCD1, SMARCE1, SMC1A, SMC3, SMCHD1, SMG9, SMO, SMOC1, SMOC2, SMPD1, SMPD4, SMS, SNAP25, SNAP29, SNIP1, SNRPB, SNRPE, SNTA1, SNX14, SNX3, SOBP, SON, SOS1, SOS2, SOX10, SOX11, SOX17, SOX18, SOX2, SOX3, SOX4, SOX5, SOX9, SPAG1, SPARC, SPECC1L, SPEG, SPG11, SPR, SPRED1, SPRTN, SPTAN1, SPTBN2, SPTLC2, SRCAP, SRD5A3, SREBF2, SRGAP3, SRP54, SRPX2, SRY, ST14, ST3GAL3, ST3GAL4, ST3GAL5, STAG1, STAG2, STAMBP, STAP1, STAR, STAT2, STAT5B, STIL, STIM1, STN1, STRA6, STS, STT3A, STT3B, STX1B, STXBP1, SUCLG1, SUFU, SUMF1, SUMO1, SURF1, SUZ12, SYN1, SYNE1, SYNE2, SYNGAP1, SYP, SYT1, SZT2, TAB2, TAC3, TACO1, TACR3, TAF1, TAF13, TAF2, TANGO2, TAOK1, TAPT1, TARS1, TAT, TBC1D20, TBC1D23, TBC1D24, TBCD, TBCE, TBCK, TBL1XR1, TBR1, TBX1, TBX15, TBX18, TBX20, TBX22, TBX3, TBX4, TBX5, TBXAS1, TCAP, TCF12, TCF20, TCF4, TCN2, TCOF1, TCTN1, TCTN2, TCTN3, TDRD7, TECPR2, TECRL, TEK, TELO2, TERT, TFAP2A, TFAP2B, TFR2, TFRC, TGDS, TGFB1, TGFB2, TGFB3, TGFBR1, TGFBR2, TGIF1, TH, THAP1, THOC2, THOC6, THRA, TIMM8A, TINF2, TK2, TKT, TLK2, TLL1, TM4SF20, TMCO1, TMEM114, TMEM126B, TMEM135, TMEM165, TMEM216, TMEM237, TMEM260, TMEM43, TMEM67, TMEM70, TMEM94, TMPO, TMPRSS6, TMTC3, TNFRSF13B, TNNC1, TNNI3, TNNI3K, TNNT2, TNXB, TOE1, TOP3A, TP53RK, TP63, TPM1, TPM2, TPP1, TPRKB, TRAF7, TRAIP, TRAPPC11, TRAPPC12, TRAPPC2, TRAPPC9, TRDN, TREX1, TRIM32, TRIM37, TRIM63, TRIO, TRIP11, TRIP12, TRIP13, TRIP4, TRIT1, TRMT1, TRMT10C, TRPM1, TRPM4, TRPS1, TRPV3, TRPV4, TRPV6, TRRAP, TSC1, TSC2, TSEN15, TSEN2, TSEN34, TSEN54, TSFM, TSHB, TSHR, TSHZ1, TSPAN7, TSPYL1, TTC19, TTC7A, TTC8, TTI2, TTN, TTR, TUBA1A, TUBA8, TUBB, TUBB2A, TUBB2B, TUBB3, TUBB4A, TUBG1, TUBGCP4, TUBGCP6, TUFM, TUSC3, TWIST1, TWIST2, TXNL4A, TXNRD2, TYR, TYRP1, UBA5, UBE2A, UBE2T, UBE3A, UBE3B, UBR1, UBR7, UBTF, UFC1, UFM1, UGT1A1, UMPS, UNC80, UPF3B, UQCC2, UQCRB, UQCRQ, UROC1, UROS, USB1, USP18, USP27X, USP7, USP9X, UTP4, UVSSA, VAC14, VAMP2, VANGL1, VCAN, VCL, VDR, VEGFC, VIP, VIPAS39, VLDLR, VMA12, VMA22, VPS13B, VPS33B, VPS53, VRK1, VSX2, WAC, WASF1, WDFY3, WDPCP, WDR11, WDR19, WDR26, WDR35, WDR37, WDR4, WDR45, WDR45B, WDR62, WDR73, WDR81, WNT1, WNT10B, WNT3, WNT4, WNT5A, WNT7A, WRAP53, WT1, WWOX, XK, XPA, XPC, XPNPEP3, XRCC4, XYLT1, XYLT2, YAP1, YWHAG, YY1, ZBTB16, ZBTB18, ZBTB20, ZBTB40, ZC4H2, ZCCHC8, ZDHHC15, ZDHHC9, ZEB1, ZEB2, ZFP57, ZFPM2, ZFYVE26, ZIC1, ZIC2, ZIC3, ZMIZ1, ZMPSTE24, ZMYM6, ZMYND10, ZMYND11, ZNF462, ZNF469, ZNF526, ZNF599, ZNF711, ZNF713, ZNF750, ZNHIT3, ZSWIM6

Column: alm-46-1-94-supple1.xlsx-Table_S1-Unnamed_1
Genes (236): ACTC1, ACTG2, ACVR2B, ADAMTS9, ADGRV1, AGPAT2, AHI1, AIPL1, ALMS1, ANKS6, ARL13B, ARL6, ARMC9, ATXN10, B9D1, B9D2, BBIP1, BBS1, BBS10, BBS12, BBS2, BBS4, BBS5, BBS7, BBS9, C2CD3, CC2D2A, CCDC28B, CCDC32, CCDC39, CCDC40, CCNO, CDH23, CENPF, CEP104, CEP120, CEP164, CEP290, CEP41, CEP55, CEP83, CFAP298, CFAP300, CFAP410, CFAP418, CFAP43, CFAP44, CFAP46, CFAP53, CFAP54, CFC1, CFTR, CILK1, CLRN1, CPLANE1, CRB1, CRB2, CRELD1, CRX, CSPP1, DCDC2, DDX59, DHCR7, DNAAF1, DNAAF11, DNAAF19, DNAAF2, DNAAF3, DNAAF4, DNAAF5, DNAAF6, DNAH1, DNAH11, DNAH5, DNAH6, DNAH8, DNAH9, DNAI1, DNAI2, DNAI3, DNAJB13, DNAL1, DNHD1, DRC1, DRC2, DRC4, DYNC2H1, DYNC2I1, DYNC2I2, DYNC2LI1, DYNLT2B, EVC, EVC2, EXOC3L2, EXOC8, FAM149B1, FANCB, FOXH1, FOXJ1, GAS2L2, GDF1, GLI3, GLIS2, GUCY2D, HNF1B, HYDIN, HYLS1, IFT122, IFT140, IFT172, IFT27, IFT43, IFT52, IFT54, IFT74, IFT80, IFT81, IMPDH1, INPP5E, INVS, IQCB1, KATNIP, KCNJ13, KIAA0586, KIAA0753, KIF14, KIF7, LBR, LCA5, LEFTY2, LETM1, LRAT, LRRC56, LZTFL1, MAPKBP1, MCIDAS, MKKS, MKS1, MMP21, MNS1, MUC1, MYH6, MYO7A, NEK1, NEK8, NFKB1, NFKB2, NKX2-5, NME8, NODAL, NPHP1, NPHP3, NPHP4, NSD2, OCRL, ODAD1, ODAD2, ODAD3, ODAD4, OFD1, ORMDL3, PCARE, PCDH15, PDE6D, PIBF1, PIK3C2A, PIK3CD, PIK3R1, PKD1, PKD1L1, PKD2, PKHD1, PMM2, POC1A, POC1B, PRKCSH, RAG1, RAG2, RD3, RDH12, RPE65, RPGR, RPGRIP1, RPGRIP1L, RSPH1, RSPH3, RSPH4A, RSPH9, SBDS, SCLT1, SCNN1A, SCNN1B, SCNN1G, SDCCAG8, SEC63, SLC41A1, SPAG1, SPAG17, SPATA7, STK36, SUFU, TAPT1, TBC1D32, TCTN1, TCTN2, TCTN3, TMEM107, TMEM138, TMEM216, TMEM231, TMEM237, TMEM67, TOPORS, TRIM32, TSC1, TSC2, TTBK2, TTC21B, TTC8, TULP1, TXNDC15, UMOD, USH1C, USH1G, USH2A, VHL, VPS13B, WDPCP, WDR19, WDR35, WHRN, XPNPEP3, ZIC3, ZMYND10, ZNF423, ZSWIM6

Column: alm-46-1-94-supple1.xlsx-Table_S1-Unnamed_2
Genes (363): A2ML1, AAGAB, ABCA12, ABCB6, ABCC6, ABCD4, ABHD5, ACVRL1, ADA2, ADAM10, ADAM17, ADAMTS13, ADAMTS2, ADAR, AGGF1, AGPAT2, AGPS, AIRE, ALAD, ALAS2, ALDH3A2, ALOX12B, ALOXE3, ANTXR1, ANTXR2, AP1S1, AP3B1, APCDD1, AQP5, AR, ARSL, ASIP, ATM, ATP2A2, ATP2C1, ATP6V0A2, ATP7A, ATP7B, ATR, BAP1, BNC2, BRAF, BRCA1, BRCA2, BRIP1, C2, C3orf52, C5, CARD11, CARD14, CARD9, CASP14, CAST, CBL, CCBE1, CD151, CDH3, CDK4, CDKN2A, CDSN, CERS3, CHST8, CIB1, CLDN1, COL17A1, COL1A1, COL1A2, COL3A1, COL4A3, COL4A4, COL4A5, COL5A1, COL5A2, COL7A1, CPO, CPOX, CREBBP, CSTA, CTSB, CTSC, CYBB, CYP4F22, DCLRE1C, DES, DHX30, DHX40, DKC1, DOCK8, DSC1, DSC2, DSC3, DSG1, DSG2, DSG3, DSG4, DSP, DST, EBP, EDA, EDAR, EDARADD, EDN3, EDNRB, EFEMP2, EGFR, ELN, ELOVL4, ENG, ENPP1, EPHB4, ERCC4, ERCC6, ERCC8, EXPH5, F12, FAM111B, FANCA, FANCB, FANCC, FANCD2, FANCE, FANCF, FANCG, FANCI, FANCL, FANCM, FBLN5, FDPS, FECH, FERMT1, FGF23, FGFR2, FLG, FLG2, FLNA, FLT4, FMO3, FOXC2, GALNT3, GATA1, GGCX, GJA1, GJB2, GJB3, GJB4, GJB6, GLMN, GNA11, GNAQ, GNAS, GPNMB, GRHL2, HLA-C, HLA-DRA, HMBS, HOXC13, HPS1, HR, HRAS, IDH1, IDH2, IFT122, IFT43, IKBKG, IL12RB1, IL1RN, IL21R, IL22, IL31RA, IL36RN, IRF4, ITGA3, ITGA6, ITGB4, JUP, KANK2, KDR, KDSR, KIT, KITLG, KLHL24, KRAS, KREMEN1, KRIT1, KRT1, KRT10, KRT14, KRT16, KRT17, KRT2, KRT25, KRT5, KRT6A, KRT6B, KRT6C, KRT71, KRT74, KRT81, KRT83, KRT85, KRT9, LAMA3, LAMB3, LAMC2, LIPH, LIPN, LORICRIN, LPAR6, LYST, LZTR1, MAD2L2, MAP2K1, MAP2K2, MBTPS2, MC1R, MEFV, MITF, MLH1, MLPH, MMP1, MSH2, MSH6, MSMO1, MSX1, MTOR, MVD, MVK, MYO5A, NCSTN, NECTIN1, NECTIN4, NF1, NF2, NFKB2, NFKBIA, NIPAL4, NLRP1, NLRP3, NOD2, NOP10, NRAS, NSDHL, OCA2, OFD1, OSMR, PALB2, PAX3, PERP, PEX7, PGM3, PHYH, PIGL, PIK3CA, PIK3R2, PKP1, PKP2, PLA2G7, PLEC, PLOD3, PMS2, PMVK, PNPLA1, POFUT1, POGLUT1, POMP, PORCN, PPARG, PPOX, PPP1CB, PRKAR1A, PRKD1, PSEN1, PSENEN, PSTPIP1, PTEN, PTPN11, RAB27A, RAD51C, RAF1, RAG1, RAG2, RASA1, RASA2, RECQL4, RHBDF2, RIT1, RPL21, RSPO1, RSPO4, SACK1G, SAMD9, SAMHD1, SART3, SASH1, SCN9A, SDR9C7, SERPINB7, SERPINB8, SH3PXD2B, SHOC2, SLC17A9, SLC24A5, SLC27A4, SLC29A3, SLC39A4, SLC39A7, SLC45A2, SLURP1, SLX4, SMAD4, SMARCAD1, SNAI2, SNAP29, SNRPE, SOS1, SOS2, SOX10, SOX18, SPINK5, SPRED1, SSH1, ST14, STAT2, STAT3, STING1, STK11, STS, SULT2B1, TAT, TEK, TERT, TGM1, TGM5, TINF2, TMC6, TMC8, TNF, TP63, TRAF3IP2, TREX1, TRPV3, TSC1, TSC2, TSPEAR, TSPYL2, TYR, TYRP1, UBE2T, UROD, UROS, USB1, UVSSA, VDR, VEGFA, VPS33B, WDR19, WDR35, WNT10A, WNT7A, WRAP53, XRCC2, XYLT2, ZNF750

Column: alm-46-1-94-supple1.xlsx-Table_S1-Unnamed_4
Genes (514): AARS2, ABCC8, ABCD1, ACAN, ADRA2A, AGPAT2, AGPS, AGT, AGTR1, AIRE, AKR1C2, AKT2, ALB, ALMS1, ALPL, AMH, AMHR2, AMMECR1, ANKH, ANKRD11, ANO5, ANOS1, AP2S1, APPL1, AR, ARL6, ARMC5, ARNT2, ARX, ATM, ATP6V0A2, ATP6V0A4, ATRIP, ATRX, B3GALT6, B3GAT3, B4GALT7, BBS1, BBS10, BBS12, BBS2, BBS4, BBS5, BBS7, BBS9, BLK, BLM, BMP1, BMP15, BMP2, BMP4, BMPR1B, BMPR2, BRAF, BSCL2, BTK, CACNA1D, CACNA1H, CASR, CAV1, CAVIN1, CBL, CBX2, CCDC141, CCDC8, CDC6, CDC73, CDCA8, CDKN1A, CDKN1B, CDKN1C, CDKN2B, CDKN2C, CDON, CDT1, CEL, CEP19, CEP290, CHD7, CIDEC, CISD2, CLCN5, CLPP, COL10A1, COL11A1, COL11A2, COL12A1, COL1A1, COL1A2, COL2A1, COL5A1, COPB2, COQ2, COQ9, CPAP, CPE, CPS1, CREB3L1, CREBBP, CRIPT, CRTAP, CUL3, CUL4B, CUL7, CYB5A, CYP11A1, CYP11B1, CYP11B2, CYP17A1, CYP19A1, CYP21A2, CYP26B1, CYP27B1, CYP2R1, CYP3A4, DACH2, DCAF17, DGKQ, DHCR7, DHH, DHX37, DIAPH2, DMP1, DMRT1, DMXL2, DNA2, DNAJC3, DOK7, DSPP, DUOX2, DUOXA2, DUSP6, DYRK1B, EIF2AK3, EIF2B2, EIF2B4, EIF2B5, EIF2S3, EIF4ENIF1, ENPP1, EP300, EPHX1, ERAL1, ERCC6, ERCC8, ESR1, FAM20C, FANCA, FANCB, FANCC, FANCD2, FANCE, FANCF, FANCG, FANCI, FANCL, FANCM, FEZF1, FGD1, FGF17, FGF23, FGF8, FGFR1, FGFR3, FIGLA, FKBP10, FLRT3, FMR1, FOXA2, FOXC2, FOXE1, FOXH1, FOXL2, FOXO4, FOXP3, FSHB, FSHR, GALT, GATA3, GATA4, GATA6, GCK, GCM2, GDF9, GH1, GHR, GHRH, GHRHR, GHSR, GLI2, GLI3, GLIS3, GLUD1, GNA11, GNAS, GNPTAB, GNRH1, GNRHR, GORAB, GPC3, GPR161, GSC, HADH, HAMP, HARS2, HDAC8, HESX1, HFE, HFM1, HHAT, HHIP, HJV, HNF1A, HNF1B, HNF4A, HNRNPU, HRAS, HS6ST1, HSD11B2, HSD17B2, HSD17B3, HSD17B4, HSD3B2, IER3IP1, IFITM5, IFT172, IGF1, IGF1R, IGF2, IGFALS, IGSF1, IL17RD, IL2RA, INPP5E, INS, INSR, IRS4, IYD, KCNJ11, KCNJ5, KCNK3, KCNQ1, KDM6A, KISS1, KISS1R, KLB, KLF11, KLHL3, KMT2D, KRAS, KSR2, LARS2, LEP, LEPR, LHB, LHCGR, LHX3, LHX4, LIG1, LIG4, LIPC, LIPE, LMNA, LPL, LRBA, LRP4, LRP5, LRP6, MAFA, MAFB, MAGEL2, MAMLD1, MAP2K1, MAP2K2, MAP3K1, MATN3, MC2R, MC4R, MCM4, MCM5, MCM8, MCM9, MEN1, MESD, MKKS, MKS1, MMP2, MNX1, MRAP, MRAP2, MSH5, MYRF, MYT1L, NANOS3, NBAS, NBN, NDNF, NEUROD1, NEUROG3, NHERF1, NIPBL, NKX2-1, NKX2-2, NKX2-5, NNT, NOBOX, NODAL, NOG, NOTCH2, NR0B1, NR0B2, NR3C1, NR3C2, NR5A1, NRAS, NSMCE2, NSMF, NTRK2, NUDT6, NUP107, OBSL1, OCRL, OFD1, ORC1, ORC4, ORC6, OTX2, P3H1, P4HB, PAPPA2, PAX3, PAX4, PAX6, PAX8, PCBD1, PCNT, PCSK1, PCYT1A, PDE11A, PDE8B, PDX1, PGRMC1, PHEX, PHF6, PIK3R1, PITX2, PLIN1, PLOD1, PLOD2, PLS3, PMM2, PNMT, PNPLA6, POC1A, POF1B, POLD1, POLG, POLR3A, POMC, POR, POU1F1, POU5F1, PPARG, PPIB, PPP1R12A, PPP1R15B, PPP1R3A, PRKAR1A, PROK2, PROKR2, PROP1, PSMB8, PSMC3IP, PSTPIP1, PTCH1, PTEN, PTF1A, PTGIS, PTH, PTPN11, PTPRQ, PYCR1, RAD21, RAF1, RAPSN, RBBP8, RBM28, RCBTB1, RECQL4, RET, RFX6, RIT1, RNPC3, ROR2, RPL10, RPS6KA3, RSPO1, RYR3, SAMD9, SARS2, SCNN1B, SCNN1G, SDCCAG8, SEC24D, SECISBP2, SEMA3A, SEMA3E, SEMA7A, SERPINF1, SERPINH1, SGK3, SGO2, SGPL1, SH2B1, SHH, SHOC2, SHOX, SHOX2, SIM1, SIX3, SLC15A4, SLC16A1, SLC16A2, SLC19A2, SLC20A1, SLC26A4, SLC26A7, SLC29A3, SLC2A2, SLC34A1, SLC34A3, SLC40A1, SLC5A5, SMAD9, SMARCAL1, SMC1A, SMC3, SOHLH1, SOHLH2, SOS1, SOST, SOX10, SOX2, SOX3, SOX9, SP7, SPARC, SPRY4, SRCAP, SRD5A2, SRY, STAG3, STAR, STAT1, STAT3, STAT5B, SYCE1, TAC3, TACR3, TAF4B, TAPT1, TBCE, TBL1X, TBX1, TBX19, TCF12, TCF7L1, TDP2, TENT5A, TFR2, TG, TGIF1, THRA, THRB, TMCO1, TMEM38B, TNFRSF11A, TNXB, TOE1, TPO, TREM2, TRHR, TRIM32, TRIM37, TRMT10A, TRPV6, TSHB, TSHR, TSPYL1, TTC8, TTR, TUB, TUBB1, TWIST2, TWNK, TXNRD2, TYROBP, VDR, VPS13B, WDPCP, WDR11, WFS1, WNK1, WNK4, WNT1, WRN, WT1, XRCC4, ZBTB20, ZFP57, ZFPM2, ZIC2, ZMPSTE24, ZSWIM6
